Gene lists read by software from the paper's tables and supplementary files (Rummagene). Names were converted to human gene symbols, whatever the organism studied; row order is not kept.

Genes (54): ATOH1, AURKA, AXIN2, CCND2, CDKN1A, COBL, CRLF2, CUL4A, CUL4B, DLL1, DNMT1, EVC, EZH2, FZD2, FZD3, FZD8, FZD9, GAS1, GCM1, GLI3, GSK3B, HDAC2, HES2, ID1, JAG1, KCNQ1, MAPK8IP1, MKKS, MSL2, MTHFR, NNAT, NOTCH1, POU5F1, PPARA, PTCH1, PUM1, SF3B5, SFRP2, SFRP4, SHH, SIRT1, SKP1, SOD2, SUV39H2, TCTN2, TMEM67, TPGS1, TUBB, VANGL2, VEGFA, WDR35, WNT10A, WNT3, ZIM2
Column: ADVS-12-e10603-s007.tsv--ARL13B

Paper: PMC12713105
